Paper: PMC4309110
Source: Rummagene, which extracts columns of genes from supplementary tables. Genes are given as human symbols even where the study used another organism, and not in the table's order.

Column: jah3-3-e000841.nxml--Gene
Caption: the embryonic chick hearts was measured by gene array and confirmed by real‐time PCR (**Table 4**)  Hypoxic Induction of Genes in Stage 25 Embryonic Chicken HeartMicroarray*Glut1BNip3IGFBP1CCN1CCN2CCN3
Genes (6): SLC2A1 BNIP3 CCN1 CCN2 IGFBP1 CCN3
